Source: Rummagene, which extracts columns of genes from supplementary tables. Genes are given as human symbols even where the study used another organism, and not in the table's order.

Genes (7): VEGFA CEMP1 MMP3 RPL22 RUNX2 MMP9 TBP
Column: 41598_2020_Article_72736.nxml--Gene_symbol
Caption: Primers sequence information are displayed in Table **1**  qPCR primer sequences indicated in 5´–3´ direction for human gene targets with gene symbols and alternative names used in the manuscript (fw as forward, rev as reverse)ALPCEMP1MMP-3MMP-9BGLAP(alias OCN)SSP1(alias OSP)TNFRSF11B(alias OPG)TNFSF11(alias RANKL)RUNX2RPL22TBPVEGFA

Paper: PMC7518255
